Paper: PMC10186720
Gene lists read by software from the paper's tables and supplementary files (Rummagene). Names were converted to human gene symbols, whatever the organism studied; row order is not kept.

Column: 12890_2023_2443_MOESM1_ESM.docx-1-ID
Caption: genes were screened by univariate Cox regression, and the results were shown in Fig. **2**  Additional file 1: Supplemental Table 1. Primer sequences of qRT-PCR. Supplemental Table 2. The univariate Cox analysis of screening prognostic factors. Supplemental Table 3. The multivariate Cox analysis of screening prognostic factors. Supplemental Table 4. The correlation of risk score and clinical characteristics in training set. Supplemental Table 5. The univariate Cox analysis of independent prognostic analysis in validation set. Supplemental Table 6. The multivariate Cox analysis of independent prognostic analysis in validation set
Genes (18): MAOA, GRIA1, SCN4B, PCSK9, GAPDH, COL1A1, ADRB2, CX3CR1, PABPC1, CFTR, CHEK1, CDK1, CAV1, HSPD1, SLC2A1, CAT, MAOB, RAD51

Column: 12890_2023_2443_MOESM1_ESM.docx-2-ID
Genes (6): PCSK9, HSPD1, COL1A1, MAOB, CAV1, GRIA1
